Paper: PMC7363545
Gene lists read by software from the paper's tables and supplementary files (Rummagene). Names were converted to human gene symbols, whatever the organism studied; row order is not kept.

Column: v1.xml-Table_2-Subscale
Genes (5): BTN1A1, CFTR, DBT, PC, TRIT1
